Source: Rummagene, which extracts columns of genes from supplementary tables. Genes are given as human symbols even where the study used another organism, and not in the table's order.

Genes (19): KRT17, KLK5, C7, ADAMTSL3, S100A7, S100A7A, KRT75, CD1D, TNFSF11, CASP14, LGALS7, WFDC5, DNAJC5B, KRTDAP, KRT6B, SLC8A1, SHISA3, CR1, EBF2
Column: medi-103-e38347.nxml-Table_1-Gene

Genes (17): KRT6B, C7, RARRES1, S100A7, KRT6C, EIF4A2, APOC1, PSIP1, FMNL2, PI3, NHLRC3, KRT16, CLK1, ALDH1A1, HOXB2, KRT17, KRT6A
Column: medi-103-e38347.nxml-Table_2-Gene

Genes (34): METTL6, ACO1, MPI, MBOAT2, GGT7, ACP4, PLCB2, NMNAT1, POLR2G, XDH, SRM, CNDP1, GCK, MAOB, GAL3ST1, JMJD7-PLA2G4B, PEMT, ENPP3, ALAS1, CYP2E1, UGT1A10, CYP2F1, NT5C2, AMD1, SULT1E1, CPT1A, EPHX2, ALDH1A3, AACS, CA5A, ENPP2, GLUD2, RPE65, ACSS2
Column: medi-103-e38347-s001.xlsx-metabolism相关基因-MPI

Genes (32): CPT1C, UGT1A8, PCK2, SRM, CYP3A5, GGT1, PLA2G6, PAFAH1B1, GPAM, MAOA, PDHB, PLCB1, POLR2G, AHCY, NT5C2, GCK, AZIN2, CSAD, ENPP3, MAOB, PAPSS1, PLA2G15, ALAS2, CYP2E1, ALDH3B1, ALDH1B1, GLYCTK, SGPP2, COX10, GFPT2, CA5B, GALK1
Column: medi-103-e38347-s001.xlsx-metabolism相关基因-PMM2

Genes (35): ME3, UGT2B28, POLR2H, PLA2G2E, GLB1, GFPT2, BUD23, AKR1C4, GSTP1, MAOA, IDO2, ENPP3, ADI1, HPD, GLUD2, UGT1A7, UGT1A10, SULT1A4, ECHS1, ALDH1B1, LIPG, ENPP1, ABAT, INPP1, MTHFD2, ALOX5, ALDH3B2, CA6, AGXT2, GPD1, ACADS, GLYCTK, GGT5, PLPP3, CYP2J2
Column: medi-103-e38347-s001.xlsx-metabolism相关基因-PMM1

Genes (33): GPD1L, GGT1, LPCAT1, ENPP1, SULT1A3, AHCY, ACP6, AOX1, MAOB, ALDH9A1, CYP4A11, PLA2G10, GRHPR, IPMK, AMY2B, UGT1A6, UPB1, GALK1, EPHX1, CA12, ACADS, CYP3A4, POLR2E, ENPP3, SEPHS1, GSTT2, CPS1, ALAS2, GALC, ALDH1B1, GALE, DGKZ, GLS2
Column: medi-103-e38347-s001.xlsx-metabolism相关基因-FBP2

Genes (36): PLA2G3, AGXT2, PAPSS2, CYP3A4, PLA2G2A, PDHB, CYP3A5, GAD1, UGT1A8, ARG1, POLR2F, DGKE, CS, UGT2B28, CA7, CYP2J2, AOC2, ALDH2, POLR2E, PLCD1, GSTT1, RFK, ALDH1B1, B4GALT1, PDHA1, GSTP1, ACADSB, GALE, BST1, LPGAT1, GGT1, SGMS2, MAOA, GLS2, ALDH3A2, DNMT1
Column: medi-103-e38347-s001.xlsx-metabolism相关基因-PFKM

Genes (37): NNT, ARG2, GLUD2, CHST11, AKR1B10, UGT2B28, ENPP6, BAAT, HPD, GMPS, POLR2F, GGT1, RDH8, ACADL, GAD1, SEPHS2, PLCB3, HAO1, ABAT, PMM2, GPAM, GSTZ1, ACADM, ACP3, UGT1A7, GSTT2, POLR2I, METTL6, PCK1, MAOA, PGM2, PLA2G4A, SDS, AANAT, DGKD, TYR, GBA1
Column: medi-103-e38347-s001.xlsx-metabolism相关基因-GMDS

Genes (37): FLAD1, UXS1, ALDH2, CYP2C18, LALBA, ACAT2, AOC2, PDHA1, ENPP1, CYP3A4, MBOAT2, GLUD1, PLCB4, ADSS2, ALDH3A1, PLA2G3, UPP2, SULT1A1, POLR2J, PLA2G5, ALAD, LPCAT4, HGD, PGM2, DGKH, GAD2, DHRS3, TRDMT1, CA2, AOX1, SPHK2, GSTT1, METTL2B, MDH2, GOT2, PDHA2, RRM2B
Column: medi-103-e38347-s001.xlsx-metabolism相关基因-PFKFB4

Genes (39): AKR1C3, CYP1A2, PLA2G12B, PFKM, GSTZ1, CYP2C18, SULT2B1, PMM1, CPS1, BUD23, GSTP1, SMS, MDH1, GGT6, CD38, HEMK1, UGDH, MIOX, ACAT1, WARS1, GLS, XDH, ALDH1B1, PLA2G4E, MBOAT7, UGT1A6, ADSL, NEU2, HPRT1, METTL6, TYR, POLE3, UGT1A5, GATM, MBOAT1, AOC2, ACADM, DNMT3A, ALDH2
Column: medi-103-e38347-s001.xlsx-metabolism相关基因-PFKL

Genes (39): HAL, ALDH1B1, MGAM, TYMS, JMJD7-PLA2G4B, AMDHD2, CHAT, SDS, PLPP3, MTHFD2L, NT5M, CYP4A11, ACAT2, SUOX, GGT6, TPI1, ALOX15, PGD, CDO1, GK, MIOX, GSTT2, ASL, PTGIS, PLA2G4B, CYP2C18, CA3, PFKL, GLUD1, PDHA2, LDHC, ADH1B, MTMR7, POLR2I, ALDH3A1, CPOX, DNMT3B, IDO1, CDA
Column: medi-103-e38347-s001.xlsx-metabolism相关基因-MTMR6

Genes (39): AOC3, ADO, UGDH, CAT, CKMT1A, LDHC, HIBCH, COMT, NADSYN1, GLS, GNPDA2, POLR2J, NEU1, LPCAT1, DGAT2, GYS1, MGAM, INPP5A, HNMT, MTMR6, BLVRA, PLA2G2F, GSTT1, PGP, MCEE, ACAT1, ACAT2, ALOX12B, PLA2G4E, ADH1C, HAGH, GUSB, LCMT2, TXNRD1, GSTO1, CHPT1, CA4, CYP2D6, BPNT1
Column: medi-103-e38347-s001.xlsx-metabolism相关基因-TPI1

Genes (39): HK2, GMDS, AOC3, DDC, CHST13, PTDSS1, JMJD7-PLA2G4B, OXCT1, ACADVL, IMPDH1, GK2, GSTA5, UGT2B28, ACER2, NME6, UGT2A1, IL4I1, MTHFD1L, HADHA, GYS2, NUDT12, POLE3, ADH1B, PAPSS1, INPP5B, FADS2, AKR1C3, ASL, P4HA2, ADH4, GLS2, ALDH2, ABAT, AGPS, CYP4F2, GNMT, PHPT1, PAH, ACAT2
Column: medi-103-e38347-s001.xlsx-metabolism相关基因-PHPT1

Genes (36): ALDH6A1, UGCG, GLUL, CYP2C18, HK2, NT5C1B, MTHFD1, MTMR1, GOT1, PAPSS2, IMPDH2, SHMT1, ACAT2, EHHADH, GSTZ1, PLA2G6, HADH, BUD23, SULT1A2, SMS, BLVRB, UXS1, ACHE, FMO4, ACOX3, IL4I1, GLA, ADSS2, HK1, ADH5, MGST2, POLR1D, ACY3, ALDH9A1, ACAT1, INPP4A
Column: medi-103-e38347-s001.xlsx-metabolism相关基因-PFKFB3

Genes (37): LAP3, NT5C3A, PRPS2, ADH1C, ACAT1, DGAT2, CYP2C18, ALDH1A3, CES2, UGT1A5, INPPL1, LDHB, HAO2, GCAT, ACSS1, CHST12, PLA2G2E, GPT, PNPT1, ACAA2, ALDH2, PTGES2, CKB, TRMT11, ACP1, ALDH3A2, PLA2G2C, GNPNAT1, PLA2G3, DEGS2, PRDX6, CA8, IL4I1, HK3, ALDH7A1, BDH1, PAFAH1B3
Column: medi-103-e38347-s001.xlsx-metabolism相关基因-FCSK

Genes (37): PHGDH, UGT1A9, LDHC, METTL2B, HADH, ACP2, PLA2G2E, UROS, PLA2G10, CA14, LDHB, POLR2K, ADH4, ARSA, NANS, TAT, ADH1A, HADHA, NOS3, HK1, SYNJ2, ENOPH1, AGK, DGKZ, MARS2, PLA2G2D, GFPT1, NMRK1, GSTZ1, GALT, ADH1B, MGST1, UCKL1, AFMID, ALOX15B, ACADM, ADSL
Column: medi-103-e38347-s001.xlsx-metabolism相关基因-PFKFB2

Genes (38): UGDH, G6PC2, HADHB, ADH5, PLA2G10, NT5C1A, LDHD, MGST3, BHMT, OGDH, BCO1, NOS2, ETNK1, MIF, ALOX15, DMGDH, HCCS, UGT2B11, ALDH3B1, HYI, GPT2, ACP5, TKFC, CYP2S1, DHODH, ALDH7A1, SCLY, UPB1, ACSM1, PIP4K2B, ECHS1, DDC, GBA3, SPHK1, NME6, GLUD1, PLA2G3, PLA2G2A
Column: medi-103-e38347-s001.xlsx-metabolism相关基因-MTMR1

Genes (38): GSTO1, SHMT2, ACO2, ADH1C, ALDH9A1, HMGCL, POLR1D, GLA, HADHA, UGT2A1, AGPAT3, POLD3, GUSB, CYB5R3, JMJD7-PLA2G4B, UGT2B11, PLCD3, TPH1, ALDH3B2, DDO, SGPL1, NOS1, GSTA3, RDH10, PLA2G12A, TPMT, ALDH7A1, PLA2G4A, GOT2, QPRT, ADH7, MTMR2, CA9, AHCYL1, DGKE, PAFAH2, HAGHL, NAA80
Column: medi-103-e38347-s001.xlsx-metabolism相关基因-PFKFB1

Genes (36): CDO1, TREH, PLA2G2A, HADHA, DGKD, ALDH9A1, GUSB, UGT2B10, GFPT1, GANC, AKR1B10, CYP26A1, PNPT1, ADSS1, IL4I1, AWAT2, NEU3, SRR, AOC3, POLR2L, GSTM1, ADH1A, GGT7, NAMPT, ACSS1, ALDH3A2, CA1, DBH, PIKFYVE, PLA2G6, GOT2, ADH4, CYP3A43, NAT1, CYP4A22, ACOX1
Column: medi-103-e38347-s001.xlsx-metabolism相关基因-AKR1B10

Genes (35): APIP, FCSK, ECHS1, GLUL, UGT2B11, PCCB, PSAT1, NME1-NME2, ACY3, IMPA1, AMY1A, DDC, SMPD4, LDHB, UGT2B7, GPX7, ALDH3A2, ADH6, PLA2G4A, NT5C, PLA2G5, ADH7, LCT, PLA2G2E, PCYT1A, ADH5, GSTA5, POLR2K, GGT5, CES5A, AGPAT4, PLA2G4E, DPYS, FTMT, GLS
Column: medi-103-e38347-s001.xlsx-metabolism相关基因-FPGT

Genes (35): CYP2C9, DGKH, PLA2G1B, PLA2G10, AMT, PLA2G5, PDE11A, DPYD, HEMK1, ADH6, UGT2B4, MGST2, GSTA4, UGT1A9, ALDH9A1, GSTO1, GALK2, POLA2, METTL2B, MAT2B, HIBCH, NMNAT3, PLA2G12B, SGMS1, AKR1B1, GOT1, AFMID, AMY1B, GAD1, P4HA1, BHMT, NANP, ACYP2, IMPA2, CYP2A13
Column: medi-103-e38347-s001.xlsx-metabolism相关基因-KHK

Genes (33): ADH1B, MLYCD, ACER3, PLA2G4B, POLD3, UGT2A3, G6PC1, AOC1, ACSL6, EHHADH, PIP5K1A, MMAB, PNLIPRP2, ME1, GAD1, PLA2G2A, JMJD7-PLA2G4B, GPX6, UPRT, CYP1A1, MGST1, AMY1C, ADH1A, LCMT2, AWAT2, CYB5R1, HAL, LDHAL6B, GLDC, PLA2G12B, MAT1A, GAD2, PNP
Column: medi-103-e38347-s001.xlsx-metabolism相关基因-FBP1

Genes (33): NMNAT2, GSTM4, HADHA, POLR2L, PLA2G2F, GSTA5, ADH1B, PLA2G4A, UGT1A4, PIP5K1B, LCMT1, FECH, CERK, CYP26C1, ACYP1, ALDH3A2, PLA2G4B, TAT, PCCA, UROC1, FMO1, ALDH1A3, AMY2A, CYP1A2, PNLIPRP1, ALDH7A1, UGP2, GOT2, CANT1, FPGT, ASNS, DLD, CHPT1
Column: medi-103-e38347-s001.xlsx-metabolism相关基因-MTMR2

Genes (33): PLA2G2C, SMS, GGCT, CBS, ALDH7A1, HMOX1, CYP2C19, PGM1, SMPD2, CA13, ALDH9A1, MGST2, CYP1B1, UGT2B11, FMO2, ISYNA1, AK1, GAMT, AGXT, HEXB, CYP3A7, ADH1C, PNLIP, UGT1A1, NT5E, AHCYL1, PLA2G7, MBOAT1, NME4, PLA2G5, TRMT11, LAP3, ACSM3
Column: medi-103-e38347-s001.xlsx-metabolism相关基因-HK2

Genes (33): AGMAT, GAD2, NME1, NADK, AHCYL2, PLA2G6, MGST1, ADH4, UGT2B17, PLA2G2F, ALDH3A2, ASMT, HMOX2, DGAT1, CTH, ALDH3B1, PLA2G2D, ENPP7, GSTM3, UGT1A1, PSPH, LDHAL6B, GLUL, PYGB, INPP5J, AOC1, NME1-NME2, AKR1B1, MGST3, CYP2C8, HEXA, PTGS2, MTAP
Column: medi-103-e38347-s001.xlsx-metabolism相关基因-HK3

Genes (30): MAT2B, FMO3, CTH, MGST3, DEGS1, GOT1, NME2, NNMT, AGXT, SUCLG1, ECHS1, UGT1A3, ACSM4, PYGM, GSTM2, CYP2B6, INPP5K, B4GALT2, GLYCTK, ADH4, NIT2, ALDH7A1, CYP2C9, UGT2B11, PLPP1, PLA2G12B, HK2, AK2, ME2, PLA2G2E
Column: medi-103-e38347-s001.xlsx-metabolism相关基因-HK1

Genes (30): ALDH3B2, ADH5, NME3, MLYCD, PYCR1, HMGCS2, UGT1A10, GSTA3, PLA2G10, FTCD, SYNJ1, DLD, UGT2B15, LDHA, PPOX, ALDH9A1, PLA2G12A, AK4, PTGS1, LPL, HK1, GOT1, MAT2A, PYGL, UGT2A3, SGPP1, GAA, PLPP2, SARDH, GSTM5
Column: medi-103-e38347-s001.xlsx-metabolism相关基因-ALDOA

Genes (29): AMT, POLA2, NEU4, UGT1A8, CYP2A13, EHHADH, PFKP, LDHA, CYP2C19, PLA2G4B, FTH1, ALDH4A1, ASS1, HK3, MTR, KMO, POLR3C, ALDH1B1, MDH2, MARS1, UGT2A3, GSTA1, PLA2G2C, LPCAT3, PLCD4, ALDH9A1, GSTM1, AMDHD1, ADH5
Column: medi-103-e38347-s001.xlsx-metabolism相关基因-ALDOC

Genes (25): CBS, PAFAH1B2, UGT1A7, HEMK1, POLR3G, GALT, ITPKA, CHDH, PLA2G2A, ALDH18A1, PLA2G2F, DLAT, UGT2B10, CYP2C8, ALDH3A2, UGT1A4, GLA, CANT1, SUCLA2, DGKQ, HMGCS1, GSTA2, CAD, ASPA, UGT2B11
Column: medi-103-e38347-s001.xlsx-metabolism相关基因-ALDOB

Genes (26): ITPKB, CYP2C9, SAT1, ACSL5, PLA2G2D, ALDH5A1, ACER1, MDH1, ADH1A, ETNK2, UGT2B7, GSR, MAT1A, CYP3A7, LCMT1, ACACB, GNE, WARS2, CBS, ALDH7A1, ALDH2, POLR3F, ITPA, ALOX12, AMPD1, UGT1A1
Column: medi-103-e38347-s001.xlsx-metabolism相关基因-MTMR7

Genes (28): AHCYL2, MMUT, FMO5, NAGK, GSTA4, CYP2C9, ALDH5A1, UROD, UGT1A1, ITPK1, LPCAT2, NAGS, DGKB, HDC, UGT1A6, ADH1A, PLA2G4A, UGT1A3, NUDT2, GOT2, ALDH7A1, CTH, GSS, PLPP1, EHHADH, PLA2G1B, ASS1, AMPD3
Column: medi-103-e38347-s001.xlsx-metabolism相关基因-TSTA3

Genes (26): OGDHL, UGT1A10, PLA2G5, PLD1, CTH, EHHADH, DAO, PRIM1, UGT1A3, BDH2, ASAH1, CDIPT, CYP2C19, AMPD2, UGT1A5, ASNS, RRM1, UGT2B4, SUCLG2, PC, PIPOX, GSTA4, LCMT2, DGKG, CHIT1, GPX7
Column: medi-103-e38347-s001.xlsx-metabolism相关基因-AKR1B1

Genes (25): GLO1, GPX6, PRIM2, AKR1A1, GSTM4, NME4, CYP2C19, AMD1, UGT1A8, COX15, CYP26B1, PLA2G12A, PLA2G12B, INPP4B, GCDH, TRMT11, OXCT2, MAT2A, PPAT, PLPP2, ACACA, CYP2A6, DAO, UAP1, RRM2
Column: medi-103-e38347-s001.xlsx-metabolism相关基因-SORD

Genes (24): PLD2, GOT1, ACSM2A, DHRS9, RENBP, CYP2C19, ACSS3, ALDH7A1, PLCE1, NME5, CYP2C8, CYP2A7, DGKA, SMPD1, ASPA, LDHAL6B, PLA2G4B, GUCY2D, HMBS, GSTM4, UGT1A7, MAOB, MPST, GCLC
Column: medi-103-e38347-s001.xlsx-metabolism相关基因-GMPPA

Genes (22): CYP2C8, GSTM3, LDHA, POLD4, DPYS, AOC1, GSTK1, PTDSS2, B4GALT6, CHIA, LDHAL6A, UGT1A10, MAOA, UGT1A6, PLPP3, PLA2G1B, ALDH6A1, ACOX3, ACSM5, CP, NME1, TYRP1
Column: medi-103-e38347-s001.xlsx-metabolism相关基因-PFKP

Genes (22): TAT, LIPC, TYMP, DNMT3L, GPX5, CBR1, ACACB, SPTLC2, CYP2B6, INMT, PLA2G2F, DTYMK, DGAT1, PIP5K1C, ATIC, UGT2A3, GSTM3, CPS1, ACSL1, NPL, PGM2L1, L2HGDH
Column: medi-103-e38347-s001.xlsx-metabolism相关基因-GMPPB

Genes (19): AGL, NME2, UGT1A4, ACAA1, UGT1A8, GSTM2, P4HA3, UGP2, DGKI, PCYT2, TDO2, CTPS1, DPYD, CYP2B6, SPTLC1, PIK3C3, ACACA, TXNDC12, MIF
Column: medi-103-e38347-s001.xlsx-metabolism相关基因-Unnamed_35

Genes (20): GALK2, SMPD3, HAAO, LCLAT1, UGT1A5, GPX1, NAA80, CDS1, CBR3, ALDH1B1, DGUOK, PKLR, PIK3C2B, UMPS, UGT2A3, GSTM2, UGT1A7, EARS2, POLA1, CPT2
Column: medi-103-e38347-s001.xlsx-metabolism相关基因-Unnamed_36

Genes (20): UGT1A4, POLR3C, ENTPD8, AGPAT3, GFUS, GATM, GPAT3, GPX2, CYP2U1, SI, UGT1A6, UCK2, PNMT, UGT2A3, PIK3C2G, CPT1B, UGT2B17, KDSR, AKR1B1, KYNU
Column: medi-103-e38347-s001.xlsx-metabolism相关基因-Unnamed_37

Genes (19): NME3, AADAT, UGT2A1, AGPAT4, ACOX1, TK1, MGLL, CYP2A13, PGM1, ALDH1A1, LDHAL6A, UGT1A1, PIP4K2A, POLE2, UGT8, PLA2G1B, ALDH2, DCT, GPX3
Column: medi-103-e38347-s001.xlsx-metabolism相关基因-Unnamed_38

Genes (20): GBE1, LTA4H, CMAS, EPRS1, IDH2, PKM, ECI2, PGS1, GPAT4, OTC, PIK3C2A, CYP3A7, RETSAT, POLR3G, LCMT1, TK2, UGT1A4, TPH2, POLD1, ASAH2
Column: medi-103-e38347-s001.xlsx-metabolism相关基因-Unnamed_39

Genes (19): ECI1, UGT1A9, PRODH2, ALDH9A1, LYPLA1, TPO, UGT1A3, UGT2B15, PTGES, PTEN, UGT1A1, ACMSD, POLD2, UPP1, POLR3F, RDH12, ACOT12, GPX4, PGM3
Column: medi-103-e38347-s001.xlsx-metabolism相关基因-Unnamed_40

Genes (17): OAT, CYP3A7, PLA2G1B, UGT2A1, GPX5, PRUNE1, UGT1A3, G6PC2, GSTM5, POLE, ALDH3A2, LRAT, ACSL3, PIP4K2C, GNPDA1, TH, IDH1
Column: medi-103-e38347-s001.xlsx-metabolism相关基因-Unnamed_41

Genes (15): GANC, ADPRM, CAD, CYP3A43, GMPPA, PNPLA3, ACSL4, FAH, UGT1A10, CKM, UGT1A3, OPLAH, RDH11, MINPP1, GPX1
Column: medi-103-e38347-s001.xlsx-metabolism相关基因-Unnamed_42

Genes (14): IPPK, PDE4B, UGT1A5, CES1, CMPK2, GCLM, ACY1, CYP4A22, UGT1A8, PLPP1, GPI, G6PC1, CDIPT, GSTM5
Column: medi-103-e38347-s001.xlsx-metabolism相关基因-Unnamed_43

Genes (14): UGP2, GPX2, PDE4C, DGKQ, POLR1E, UGT1A7, CYP2A6, PIK3CA, SAT2, GGT6, GMPPB, PLPP2, UGT1A9, UGT1A10
Column: medi-103-e38347-s001.xlsx-metabolism相关基因-Unnamed_44

Genes (13): GPX3, GSTA1, UGT1A8, NAT2, PIK3CB, ALDH9A1, ANPEP, AGPAT1, CYP2A7, NT5C1A, PDE3B, PGM1, CDS2
Column: medi-103-e38347-s001.xlsx-metabolism相关基因-Unnamed_45

Genes (12): DGKB, UGT1A6, UGT1A7, PIK3CD, POLR3A, AGPAT2, CYP4A22, GGT7, UGT2B10, GPX4, ALDH3A2, PDE4A
Column: medi-103-e38347-s001.xlsx-metabolism相关基因-Unnamed_46

Genes (12): CYP4F3, NUDT2, GSTO2, GSTA2, DHRS4, CEL, DCTD, PLCG1, CKMT1B, GSTA1, DGKG, UGT2B7
Column: medi-103-e38347-s001.xlsx-metabolism相关基因-Unnamed_47

Genes (12): PLPP3, POLR2B, ALDH3A1, PLA2G4E, GMPR2, UGT2B4, GPAT2, PLCG2, GGT5, CYP1A1, PYCR3, UGT1A6
Column: medi-103-e38347-s001.xlsx-metabolism相关基因-Unnamed_48

Genes (13): G6PD, GAMT, UGT1A5, GAA, MAOB, LTC4S, POLR2A, PDE6C, PLCZ1, DGKA, LIPF, UCK1, CYP1A2
Column: medi-103-e38347-s001.xlsx-metabolism相关基因-Unnamed_49

Genes (12): DCK, UGT2B17, PDE6D, GSTA2, ADH7, ODC1, PRODH, GPI, GGT6, PI4KB, DGKI, GSTK1
Column: medi-103-e38347-s001.xlsx-metabolism相关基因-Unnamed_50

Genes (11): PDE4D, GGT7, ADH6, ALDH4A1, AKR1C2, MAOA, UGT2B15, PHOSPHO1, UGT2B17, POLR2D, PIK3CG
Column: medi-103-e38347-s001.xlsx-metabolism相关基因-Unnamed_51

Genes (10): INPP5E, UGT2A1, POLR2C, PDE6A, CKMT2, GGT5, LCLAT1, UGT2B15, AKR1C1, AOX1
Column: medi-103-e38347-s001.xlsx-metabolism相关基因-Unnamed_52

Genes (8): ALDH3A1, ALDH1A2, OCRL, CYP1A1, PYCR2, HPGDS, UCK1, PRIM1
Column: medi-103-e38347-s001.xlsx-metabolism相关基因-Unnamed_53

Genes (9): UPB1, CYP3A43, ADH7, UGT1A5, ODC1, GPAT3, PLA2G2C, PI4KA, PRIM2
Column: medi-103-e38347-s001.xlsx-metabolism相关基因-Unnamed_54

Genes (7): DHRS4L2, GNPAT, AK5, GSTK1, TXNRD2, PTGDS, CYP1A2
Column: medi-103-e38347-s001.xlsx-metabolism相关基因-Unnamed_55

Genes (7): LPCAT4, CYP2A6, CMPK1, GMPR, CYP1B1, RDH16, PLA2G2D
Column: medi-103-e38347-s001.xlsx-metabolism相关基因-Unnamed_56

Genes (7): ADH6, CYP2A7, NME5, UGT1A9, PLA2G12A, POLR3K, PLA2G4E
Column: medi-103-e38347-s001.xlsx-metabolism相关基因-Unnamed_57

Genes (7): RRM2B, ADH7, RDH5, UGT2A1, GPAT4, TBXAS1, PDE7B
Column: medi-103-e38347-s001.xlsx-metabolism相关基因-Unnamed_58

Genes (6): CHKA, CYP1A2, ALDH1A3, PDE5A, UGT2B10, PNP
Column: medi-103-e38347-s001.xlsx-metabolism相关基因-Unnamed_59

Genes (6): ADH6, POLR1B, ALDH3B1, POLD4, UGT2B7, PLPP1
Column: medi-103-e38347-s001.xlsx-metabolism相关基因-Unnamed_60

Genes (6): PNPLA4, GUCY1A2, UGT2A1, PLPP2, ALDH3B2, UPP2
Column: medi-103-e38347-s001.xlsx-metabolism相关基因-Unnamed_61

Genes (6): CTPS2, UGT2B4, CYP3A43, LYPLA2, FHIT, ALDH1A3
Column: medi-103-e38347-s001.xlsx-metabolism相关基因-Unnamed_62

Genes (6): PLA2G2C, UGT2B17, UGT1A9, ALDH3B1, ADCY3, POLR2J2
Column: medi-103-e38347-s001.xlsx-metabolism相关基因-Unnamed_63

Genes (6): DHDH, CDA, ADCY2, UGT2B15, ALDH3B2, AGPAT1
Column: medi-103-e38347-s001.xlsx-metabolism相关基因-Unnamed_64

Genes (5): NT5M, ADCY1, GSTO2, PLA2G2D, CYP3A43
Column: medi-103-e38347-s001.xlsx-metabolism相关基因-Unnamed_65

Genes (5): UGT2B10, DUT, UGT1A9, POLA1, LPCAT2
Column: medi-103-e38347-s001.xlsx-metabolism相关基因-Unnamed_66

Genes (5): POLR3H, PDE3A, GSTO2, UGT2B7, PLA2G12A
Column: medi-103-e38347-s001.xlsx-metabolism相关基因-Unnamed_67

Genes (5): UCKL1, AGPAT2, PDE2A, UGT2B10, UGT2B4
Column: medi-103-e38347-s001.xlsx-metabolism相关基因-Unnamed_68

Genes (5): PDE1C, UGT2B7, POLR2J3, UGT2B17, PLD1
Column: medi-103-e38347-s001.xlsx-metabolism相关基因-Unnamed_69

Genes (5): UGT2B4, CHKB, ADSS1, POLR1A, UGT2B15
Column: medi-103-e38347-s001.xlsx-metabolism相关基因-Unnamed_70

Genes (521): SLCO2A1, DSP, SCRN1, SGCE, IVL, COL15A1, IL6, CXCL2, ZC3H12C, RPTN, IGFL1, HAMP, GNA15, PARD6G, DSG1, IRX4, CST6, PRSS3, PYGL, FGFR3, EFNA1, CD79A, EYA1, PIP, EOMES, CXCL1, DSG3, COXFA4L3, CYP4F22, CFI, ITGB2, GPR87, KRT5, DIO2, CDA, MMP1, COL7A1, ANPEP, SULF1, TMEM45A, KIT, BCAN, KRT1, ANXA1, COBL, LCE1A, NT5DC3, C19orf33, ELOVL4, IL1A, HOPX, PIK3AP1, PKP1, CRCT1, OLFM1, COXFA4L2, CD48, LCE2B, TUFT1, GZMK, SLC40A1, LCE3D, CDS1, CD53, FLG2, TGM2, CD27, KRT34, C1QA, RGS4, APOC1, KLF5, NIPAL4, IRX2, WFDC12, AIF1L, NSMF, C1orf116, SULT2B1, PRRX2, DEFB103A, COL6A1, DCD, SPRR3, FERMT1, CXCL5, LCE2A, PTGS2, CKMT1A, KLK6, PPL, ATP6V1B1, SLC5A1, LCE2C, FBP1, IL1RN, TRIM29, EPHX3, CDSN, KLK7, EVI2B, VCAM1, KRT9, MMP7, FAM167A, TUBB2A, GSTO2, IFFO2, CCL20, MMP3, RNASE7, SPANXA2, CPA4, NR1H3, PROM2, NUPR1, CD38, LGALS7, SCUBE2, INPP4B, CDKN1A, KLHL35, ALDH1A1, SIAE, LYPD5, DPYSL4, KRT6A, STC1, SPRR1A, SLAMF6, SLPI, TENT5A, LCE6A, SCIN, MC1R, CNFN, PRSS8, VPREB3, GMPR, ST6GAL1, CLDN1, PLPPR4, SERPINE1, AQP9, PLA2G3, PERP, CLCA2, PPP1R14C, SERPINA5, CKMT1B, SACK1A, UBA7, BAIAP2L2, AQP3, SLURP1, DSTYK, CXCL8, CHMP4C, IRX5, IL36RN, CD19, FAM25G, WFDC5, RHCG, TMPRSS11D, ENPP4, POF1B, MPZL2, CYSRT1, FMNL2, ARG1, PSORS1C2, SIGLEC10, LCN2, TYRP1, ESM1, CD9, CD24, CCDC50, KRT13, COL1A1, ACSL3, CRABP2, F2RL1, WNT5A, LCE2D, CARD18, IL1B, PPP2R2C, NIPAL1, JUP, SCNN1A, SPINK7, SEMA3B, SFN, LAMC3, LY86, PSIP1, BNIPL, FXYD6, EDN1, IRX3, MAL2, SLC29A1, KRT6C, EMP1, RDH12, AADACL2, THBS4, CDH3, PTHLH, GLTP, CD52, S100A3, CPN1, LCE3E, HAS3, FOXC1, ISG20, SPRR1B, SPP1, SERPINB1, BST2, ASPRV1, DSC1, KCNK1, CLTB, DHRS3, GJB6, PNLIPRP3, CTSV, S100A16, TSPYL5, TENT5B, TYROBP, LYNX1, NHLRC3, PDK4, S100A7, PNMA3, TFAP2A, KRT10, GJB5, PI3, SLC2A5, TIPE3, SLC25A24, HPGD, TF, ANXA8L1, GJA1, LY6D, SDC1, SERPINB5, SPINK5, SPRR2G, AHNAK, CEACAM6, CSPG4, JCHAIN, KRT15, PLAC8, WWC1, OSBPL10, NRIP3, TP63, IGLL1, C7, MT1E, SOX21, APLNR, APBB1IP, PTGDS, HCST, STAP1, PDPN, SNRPN, TACSTD2, AKR1B10, CPA3, CASP14, CFAP251, SFRP1, SACK1H, AHNAK2, C1QC, INAVA, LY6G6C, DSC2, FABP5, IRAG2, SPRR2D, MTURN, ANXA8, PROK2, SLC22A23, SPRR2B, DMKN, DUSP14, ALDH3B2, DEFB103B, SERPINB7, TPSAB1, DUSP6, LCE1C, SOX15, KLF4, CYP27A1, KRT80, PCED1B, TSPAN13, GAL, SERPINA12, CYBB, S100A14, CETP, PLA2G4B, CD79B, ZMYM6, LY96, MUCL1, SERPINB3, HAL, CSTA, ALDH3A1, BHLHE41, CYP1B1, SPINK6, CD8A, PITX1, SIPA1L2, GSDMC, STAMBPL1, VSNL1, PLA1A, IGFBP3, IGFL2, AGPAT2, S100P, FOXD1, MIA, GPX2, FGL2, PLEK2, HOMER2, KRTDAP, ZNF185, PPP1R9A, FGFBP1, HAVCR2, KRT19, COL3A1, CHCHD10, PDZK1IP1, RHOD, CITED4, EPHX2, PLAAT3, CALML5, SH2D1A, SBSN, LAG3, CD37, OLFML2A, S100A2, MAP7, S100A9, EIF4A2, SCGB2A2, COL6A2, IMPA2, CA12, SNTB1, TMEM79, SERPINB2, AKR1B15, SERPINI1, CAPNS2, PRKCB, KPLCE, MTHFD1L, PLEKHB1, RNASET2, S100A7A, SERPINB4, ALOX12B, DST, MMP10, HOXB2, GAS6, F3, TMEM45B, CALHM6, AKAP12, IL24, CLIC3, SPRR2A, TUBA4A, ZNF750, COL17A1, S100A8, CAVIN3, KRT17, FLG, NCEH1, TGM3, LYPD3, EGR2, SYT11, SEL1L3, TBXAS1, DUOXA1, SLC7A7, VSIG4, IGFBP5, CYP26B1, RAB25, DAPL1, CXCR4, CALML3, SPANXB1, CPVL, TMEM154, BBOX1, LMTK3, FAM25A, TBC1D9, SFRP4, CXCL6, DDIT4L, FYB1, H1-2, IL1RAP, HACL2, TPSB2, KLK11, KLK8, CKB, CTSG, LOXL4, KLK13, KRTAP19-1, KRT6B, TIMD4, GIMAP2, SPOCK2, PRSS27, FUCA1, TMEM171, TPCN2, PCSK2, TNFSF13B, CRNN, KLK5, ZC3H12A, LCE1B, WIPF1, IL20RB, GSTA4, TRIM9, IL36G, KRT2, SCEL, TIMP3, LAD1, LAMC2, C5orf46, TNFRSF6B, CLK1, GPR15LG, S100A12, CLDN11, AUTS2, FST, KRT14, LGALSL, ENO2, SPRR2F, MARCO, RARRES1, MALL, DOCK10, FOXQ1, BRSK1, SACK1C, APCDD1, DSC3, PLAAT4, STMN2, CA2, NIBAN2, PTPRF, SPINT2, DEFB1, LGALS7B, BANK1, NCCRP1, TMT1B, PLIN2, SPRR2E, OLR1, ID1, CXADR, KRT78, SERPINB13, KRT16, FAM25C, CERS3, LXN, C1QB, TLR7, EVPL, GJB2, A2ML1, FCER1G, SELE, IDE, KPRP, SNX10, LCE1D, TGM1
Column: medi-103-e38347-s003.xlsx-附表2_geo_mRNA差异分析结果-Unnamed_0

Genes (9): TBXAS1, CA12, GMPR, CD38, FBP1, TYRP1, CYP1B1, DHRS3, AGPAT2
Column: medi-103-e38347-s004.xlsx-result_of_single_cox_sig-Unnamed_0

Genes (6): CD38, AGPAT2, CA12, DHRS3, GMPR, TYRP1
Column: medi-103-e38347-s005.xlsx-表5_lasso_cox分析结果-Unnamed_0

Paper: PMC11155616
